Paper: PMC10176947
Gene lists read by software from the paper's tables and supplementary files (Rummagene). Names were converted to human gene symbols, whatever the organism studied; row order is not kept.

Column: 12920_2023_1531_MOESM2_ESM.xls-Sheet1-Supplementary_Table_S2_Differentially_expressed_genes_and_their_calculated_values_in_the_GSE43292_GSE97210_and_GSE100927_datasets
Caption: to predetermined thresholds, we screened out 174 DEGs (101 upregulated and 73 downregulated) in GSE43**2**  Additional file 2. Supplementary Table S1: Basic information of selected microarray datasets
Genes (141): ACADL, ACP5, ACTC1, ADAMDEC1, ADCY5, ADGRL3, ADGRL4, ANGPTL1, ANPEP, AQP9, ATP6V0D2, ATRNL1, C1QTNF7, C7, C8orf34, CARTPT, CASQ2, CATSPERB, CCL19, CCR1, CD163, CD180, CD36, CD52, CD84, CHI3L1, CHIT1, CNN1, CNTN1, CNTN3, CNTN4, CR1, CXCL10, CXCL8, CYP1B1, CYTIP, DCSTAMP, DPP4, EMCN, FABP4, FABP5, FBP1, FHL5, FIBIN, FREM1, FRK, GPR183, GRIA1, GRIA2, HAVCR2, HMOX1, HSPB7, HSPB8, IBSP, IFI30, IL1RN, IL31RA, ITGAM, ITGAX, ITGB2, ITLN1, JCHAIN, KMO, KYNU, LDOC1, LGI1, LPL, LRRN1, METTL24, MME, MMP12, MMP7, MMP8, MMP9, MMRN1, MPP7, MPPED2, MRAP2, MREG, MS4A4A, MTUS2, MYOCD, MYOM1, NCKAP1L, NEGR1, NEXN, NLGN1, NLRC4, NPL, NPNT, NPR1, NPR3, NPY1R, NRK, PARM1, PCDH11X, PCDH20, PDE8B, PDZRN3, PDZRN4, PGD, PGR, PLA2G7, PLCB4, PLD5, PLEK, PLIN2, PLN, PRDM1, PRUNE2, RGS1, RPS6KA6, RYR2, S100A8, SBSPON, SCRG1, SEL1L3, SELE, SEMA3D, SFRP1, SLAMF7, SLC16A6, SLC22A3, SLC28A3, SLC2A12, SNX10, ST14, SULT1C2, TAFA2, TASL, TCEAL2, TDO2, TFEC, THRB, TLCD4, TM4SF18, TM4SF19, TPH1, TTLL7, UNC13C, VAV3

Column: 12920_2023_1531_MOESM2_ESM.xls-Sheet1-Unnamed_14
Genes (1262): A1BG, AASS, ABCA8, ABCB5, ABCC3, ABCC5, ABCC9, ABLIM1, ABRACL, ACADL, ACKR1, ACKR3, ACKR5, ACOT13, ACOT4, ACP5, ACTA2, ACTBL2, ACTG2, ACTN2, ADA2, ADAM33, ADAM8, ADAMDEC1, ADAMTS1, ADAMTS14, ADAMTS4, ADAMTS8, ADAMTS9, ADAMTSL3, ADAP2, ADCY5, ADCY7, ADGRE2, ADGRG1, ADGRG2, ADH1A, ADH1B, ADH1C, ADH5, ADM, ADORA2B, ADORA3, ADRA1B, ADRA2C, ADRB2, AFAP1L1, AGRP, AGT, AGTR1, AIM2, AKAP12, AKR1C1, ALDH1B1, ALDH1L1, ALOX5, ALOX5AP, AMPH, ANGPTL1, ANGPTL4, ANGPTL5, ANGPTL7, ANKRD35, ANPEP, ANXA3, ANXA8L1, AOAH, AOC3, AOX1, APBB1IP, APBB2, APCDD1, APOBR, APOC1, APOC2, APOD, APOE, APOLD1, AQP7, AQP9, AREG, ARHGAP18, ARHGAP22, ARHGAP25, ARHGAP27, ARHGAP30, ARHGAP45, ARHGAP9, ARHGDIB, ARHGEF26, ARHGEF4, ARL4C, ARRB2, ARRDC4, ASAH1, ASB16, ASB2, ASCL2, ASGR1, ASIC4, ASPA, ASPHD1, ASPN, ATF5, ATG16L2, ATP1A2, ATP6V0B, ATP6V0D2, ATP6V1A, ATP6V1B2, AXIN2, B3GNT5, B3GNT8, BAG2, BAMBI, BATF, BBC3, BCAT1, BCHE, BCL2A1, BDKRB2, BDNF, BEND5, BEX2, BEX5, BHLHE41, BID, BIN2, BIRC5, BLNK, BMP2, BMPR1A, BTC, BTK, C10orf105, C11orf96, C12orf75, C14orf132, C16orf54, C16orf89, C1QA, C1QC, C2, C2CD2L, C2CD4B, C3, C3AR1, C3orf70, C5AR1, C7, CA2, CACNA2D4, CACNB2, CADM1, CALD1, CALHM6, CAMK2N1, CAND2, CAPG, CAPN6, CARD16, CARD9, CARTPT, CASP1, CASQ1, CASQ2, CATSPER1, CCDC146, CCDC154, CCDC30, CCL14, CCL18, CCL3, CCL3L3, CCL4, CCL5, CCL7, CCL8, CCN5, CCNB2, CCR1, CCR5, CCRL2, CD109, CD14, CD163L1, CD180, CD248, CD28, CD300A, CD300C, CD300LF, CD33, CD36, CD37, CD3D, CD48, CD52, CD53, CD6, CD68, CD74, CD82, CD83, CD84, CDC50B, CDCA2, CDCA5, CDCA8, CDH19, CDH3, CDK6, CDKN2A, CDO1, CDON, CDT1, CEBPA, CEBPE, CEMIP, CENPU, CERS1, CFD, CFL2, CH25H, CHI3L1, CHODL, CHRDL1, CIAO2A, CIDEA, CIDEC, CILP, CITED4, CKS2, CLDN1, CLDN14, CLDN23, CLDN5, CLEC11A, CLEC4A, CLEC4G, CLEC5A, CLIC4, CLMP, CLN6, CLU, CMPK2, CMTM3, CMTM7, CNIH3, CNN1, CNR1, CNTN1, CNTN3, CNTN4, COL10A1, COL18A1, COL1A1, COL4A3, COL4A4, COL9A3, CORO1A, CORO7, COTL1, COXFA4L2, COXFA4L3, CPE, CPNE7, CPVL, CRISPLD2, CRLF1, CRTAC1, CRTAM, CRYAB, CSDC2, CSF1R, CSF3, CSF3R, CSK, CSRNP1, CSRP2, CSTB, CTPS1, CTSB, CTSD, CTSH, CTSK, CTSL, CTSS, CTSZ, CX3CR1, CXCL10, CXCL14, CXCL16, CXCL3, CXCL5, CXCR3, CXCR4, CYBA, CYBB, CYP27A1, CYP27B1, CYP4B1, CYRIB, CYTH4, CYTIP, CYTL1, DACT3, DAPP1, DBN1, DBP, DCANP1, DCDC2C, DCLK1, DCN, DCSTAMP, DDIT4, DDX60L, DEFB124, DENND1C, DENND2D, DEPTOR, DES, DHRS9, DIO2, DIO3, DIRAS1, DIXDC1, DLG3, DLX5, DMD, DMPK, DNAJB4, DNAJB5, DOCK8, DOK1, DOK2, DOK3, DOK7, DOP1B, DPEP2, DPP4, DPT, DRAM1, DRAM2, DSP, DSTN, DUSP26, E2F2, EBF1, ECM1, EFHD1, EFHD2, EGR2, ELL2, ELN, ELOVL7, EMILIN2, ENAH, EPHA3, EPS8L1, ERBB4, ETV5, EVA1C, EVI2B, F10, FABP4, FABP5, FAM107A, FAM110A, FAM110D, FAM180B, FAM78A, FASN, FBLIM1, FBLN1, FBLN2, FBLN5, FBP1, FBXL22, FBXO2, FBXO41, FCGBP, FCGR2A, FCGR2B, FCGR2C, FCGR3A, FCHO1, FERMT2, FERMT3, FGD3, FGD6, FGF13, FGFRL1, FGL2, FGR, FHAD1, FHL1, FHL5, FIBIN, FILIP1, FILIP1L, FKBP15, FLNA, FLNC, FMNL1, FMO3, FNDC1, FOLR2, FOXC1, FPR3, FRAT2, FREM1, FRMD4B, FSCN1, FST, FSTL1, FSTL3, FTL, FUCA1, FXYD1, FYB1, G0S2, GAA, GABRE, GADD45A, GAL, GAL3ST4, GALNT15, GALNT16, GALNT5, GALNT6, GAP43, GAREM1, GARIN5A, GAS1, GAS2L3, GASK1A, GATM, GCHFR, GCNT1, GDF1, GFRA1, GGTLC1, GINS1, GJC1, GLA, GM2A, GMFG, GMIP, GNAZ, GNG11, GNG12, GNPTAB, GOLGA7B, GPC3, GPD1, GPM6B, GPNMB, GPR137B, GPR160, GPR179, GPR20, GPR34, GPR65, GPR68, GPR84, GPRASP1, GPRC5A, GPSM3, GPX1, GRAMD4, GRB14, GRK3, GRN, GRP, GSDME, GSTA2, GSTM5, GSTT1, GTSF1, GUCA2B, GULP1, GZMA, GZMB, H1-2, H2AC19, H2AC21, H2AC7, HACD1, HAMP, HAND2, HAVCR2, HBA2, HBB, HBD, HBG1, HCAR3, HCK, HCST, HES4, HEXB, HEYL, HILPDA, HJURP, HK2, HK3, HLA-DMA, HLA-DMB, HLA-DPA1, HLA-DPB1, HLA-DQA1, HLA-DQA2, HLA-DQB1, HLA-DQB2, HLA-DRA, HLA-DRB1, HLA-DRB3, HLA-DRB4, HLA-DRB5, HLF, HMGA1, HMOX1, HOXB6, HP, HPGDS, HPR, HPSE2, HRK, HS3ST1, HS3ST2, HSD11B1, HSD3B7, HSPA6, HSPB2, HSPB6, HSPB7, HSPB8, HTRA3, HTRA4, HVCN1, IBSP, ID1, ID4, IDH1, IFI30, IFI44, IFI44L, IFIH1, IFIT1, IFIT2, IFIT3, IFNLR1, IGF1, IGF2R, IGFBP1, IGFBP4, IGFBP6, IGFBPL1, IGFLR1, IGLL1, IGLL5, IGSF21, IGSF6, IL10RA, IL11RA, IL13RA2, IL17B, IL17D, IL17RA, IL17RD, IL18, IL1B, IL1RN, IL21R, IL2RG, IL33, IL4I1, IL6, IL6R, INPP5D, IQCJ-SCHIP1, IQGAP3, IRAG1, IRF5, IRF7, IRF8, ISM1, ITGA4, ITGA7, ITGA8, ITGAL, ITGAM, ITGAX, ITGB1BP2, ITGB2, ITGB7, ITM2A, ITM2C, JAKMIP2, JAM2, JAML, JCHAIN, JPT1, KANK1, KANK2, KCNA5, KCND3, KCNE3, KCNIP3, KCNJ2, KCNJ5, KCNJ8, KCNK17, KCNK5, KCNMB1, KCNN4, KCNQ1, KIAA1549L, KIF19, KLF9, KLHL42, KLHL6, KLK1, KMO, KRT14, KRT18, KRT31, KRT79, LAIR1, LAMA2, LAMP3, LAPTM5, LARP6, LAYN, LCP1, LCP2, LDB3, LDLR, LDOC1, LFNG, LGALS12, LGALS2, LGALS9, LGALS9C, LGI4, LGMN, LGR4, LGR6, LHFPL2, LILRA2, LILRA3, LILRA4, LILRA6, LILRB1, LILRB2, LILRB3, LILRB4, LILRB5, LIMCH1, LIMK1, LIPA, LIPE, LMCD1, LMOD1, LONRF2, LPAR1, LPAR5, LPP, LPXN, LRRC1, LRRC15, LRRC2, LRRC25, LRRC8A, LRRN4CL, LSP1, LST1, LTB, LUM, LY6H, LY6K, LY86, LY96, LYN, LYPD1, LYVE1, MAF, MAFB, MAFF, MAN2B1, MAOA, MAP1B, MAP2, MAPK13, MAPK4, MAPKAPK3, MARCKS, MARCO, MATK, MATN2, MCAM, ME2, MECOM, MEDAG, MEI1, MEIS1, MEST, MFAP3L, MFAP4, MFAP5, MFNG, MFSD1, MFSD12, MFSD2A, MGST1, MICU3, MILR1, MLC1, MMD, MMP1, MMP11, MMP12, MMP23B, MMP7, MMP9, MNDA, MOXD1, MPEG1, MPP1, MRAP2, MREG, MRGPRF, MRTFB, MS4A14, MS4A4A, MS4A6A, MS4A7, MSR1, MSRB3, MSX1, MT1A, MT1B, MT1E, MT1M, MT1X, MT2A, MTURN, MTUS2, MUSTN1, MX1, MXRA5, MXRA7, MYBPC3, MYBPH, MYCL, MYD88, MYEF2, MYH10, MYH11, MYL2, MYL9, MYLK, MYO18B, MYO1F, MYO1G, MYOC, MYOCD, MYOM1, MYOZ2, NABP1, NAGK, NAGPA, NAMPT, NAP1L5, NCEH1, NCF1, NCF2, NCF4, NCKAP1, NCKAP1L, NECTIN4, NEDD9, NEURL3, NEXN, NFAM1, NFATC4, NFE2L3, NFIA, NFIB, NFIL3, NFIX, NFKBIE, NGFR, NICOL1, NIPAL4, NLN, NLRC4, NLRP12, NME8, NNMT, NOD2, NOSTRIN, NOVA1, NPAS2, NPC1, NPC2, NPL, NPNT, NPR1, NPR3, NPTX2, NPY1R, NR1D1, NR1H3, NR4A3, NRIP3, NRK, NRROS, NT5DC3, NTF3, NTN1, NTRK3, NUSAP1, NXF3, NXPH3, OAS1, OASL, OGFRL1, OGN, OLFM1, OLFML3, OLR1, OSBPL3, OSR1, OSR2, P2RX4, P2RX7, P2RY13, PACC1, PACSIN1, PACSIN3, PAG1, PALLD, PALM, PAPPA, PAQR5, PARD3, PARM1, PARP12, PAWR, PCDH11X, PCDH11Y, PCDH20, PCDH7, PCOLCE2, PCSK5, PDE10A, PDE4D, PDE6G, PDE8B, PDGFB, PDGFD, PDGFRL, PDLIM1, PDLIM3, PDZRN3, PDZRN4, PER1, PERP, PFKFB4, PGD, PGM5, PGR, PHGDH, PHYHIP, PI15, PI16, PIANP, PID1, PIK3AP1, PIK3CG, PILRA, PIM2, PKD2, PKD2L1, PLA2G15, PLA2G2A, PLA2G7, PLAU, PLAUR, PLBD1, PLCB2, PLCB4, PLCE1, PLD3, PLEK, PLEK2, PLEKHO2, PLEKHS1, PLIN2, PLIN4, PLIN5, PLN, PLP1, PLPP1, PLPP3, PLPP4, PLS3, PLSCR4, PLXNB1, PLXNC1, PLXND1, PNMA8A, PNMT, PODN, PODXL, POPDC1, POSTN, POTEF, POU2AF1, PPARGC1B, PPIF, PPP1CB, PPP1R12B, PPP1R14A, PPP1R3G, PPP1R9A, PPP2R2B, PRAG1, PRICKLE1, PRKG1, PRKX, PRR5L, PRRT4, PRRX2, PRUNE2, PRXL2B, PSAP, PTCRA, PTGER1, PTGER4, PTGIR, PTGS1, PTN, PTPN21, PTPN6, PTPN7, PTPRD, PTPRE, PTPRJ, PTPRO, PTX3, PURG, PVRIG, PYCARD, PYDC1, PYGM, RAB23, RAB42, RAB7B, RAB9B, RAC2, RAI2, RALA, RAMP1, RAP2B, RARRES1, RARRES2, RASAL3, RASD1, RASGEF1B, RASL10A, RASL12, RASSF4, RBMS3, RBP4, RBP7, RBPMS, RBPMS2, RDH5, REEP1, REEP4, RELT, RGCC, RGMA, RGS1, RGS10, RGS19, RGS5, RHBDF2, RHEBL1, RHOB, RIMBP3, RIMKLB, RIPOR3, RNASE6, RNASET2, RNF115, RNF135, RNPEPL1, ROR1, RPA4, RPS6KA1, RRAS2, RSAD2, RTN4R, RTP4, RUBCNL, RYR2, RYR3, S100A10, S100Z, S1PR3, S1PR4, SAA1, SAMD9L, SAP25, SASH3, SBSN, SBSPON, SCARA3, SCARA5, SCARB1, SCD, SCHIP1, SCIN, SCRG1, SCUBE3, SDIM1, SDS, SDSL, SELENBP1, SELENOM, SELPLG, SEMA3B, SEMA3D, SERPINA1, SERPINA3, SEZ6L2, SFRP1, SGCD, SGCE, SGK1, SH2B3, SH3BGR, SHC2, SHISA3, SHROOM3, SIGLEC1, SIGLEC14, SIGLEC15, SIGLEC7, SIGLEC9, SIRPA, SKAP2, SLA, SLAMF7, SLAMF8, SLAMF9, SLC15A3, SLC16A3, SLC16A5, SLC17A9, SLC1A7, SLC22A3, SLC25A19, SLC25A4, SLC28A3, SLC29A3, SLC31A2, SLC36A1, SLC37A2, SLC38A7, SLC39A11, SLC40A1, SLC43A3, SLC46A1, SLC49A3, SLC67A1, SLC6A12, SLC7A7, SLCO2B1, SLMAP, SLPI, SMAD9, SMARCA1, SMCO4, SMPDL3A, SMPX, SMTN, SNAP91, SNX10, SOCS2, SORBS1, SOWAHD, SOX17, SPARCL1, SPEG, SPI1, SPINT1, SPOCD1, SPON1, SPP1, SPTB, SRMS, SRPK3, SRPX, SRRM4, ST14, ST3GAL6, ST6GAL2, ST8SIA4, STAC3, STEAP3, STK10, STK38L, STMN2, STOX2, STRA6, SUSD1, SUSD5, SVEP1, SYK, SYNC, SYNDIG1, SYNE2, SYNM, SYNPO2, SYT12, TACC2, TAFA2, TAFA5, TAGLN, TANC1, TASL, TASP1, TBC1D10C, TBC1D2, TBXAS1, TC2N, TCAP, TCEAL1, TCEAL2, TCEAL4, TCEAL5, TCEAL6, TCEAL7, TCIRG1, TCL1A, TDO2, TDP2, TEAD3, TES, TFCP2L1, TFEC, TFPI2, TGFB1I1, TGFB3, TGFBI, TGFBR3, TIAM1, TIFAB, TIMP4, TIPE2, TLR1, TLR2, TLR7, TM4SF19, TM6SF1, TMC6, TMC8, TMEM100, TMEM107, TMEM114, TMEM119, TMEM158, TMEM176B, TMEM200A, TMEM255A, TMEM26, TMEM266, TMEM35A, TMEM47, TMEM51, TMEM61, TMEM86A, TMEM88, TMOD1, TMSB15B, TMT1B, TNC, TNF, TNFRSF21, TNFRSF9, TNNI2, TNNT1, TNNT3, TNS1, TOR4A, TOX2, TPM2, TPPP, TPST2, TRAF3IP3, TREM1, TREM2, TRIB3, TRIM14, TRPM2, TRPV2, TRPV4, TSHZ2, TSKU, TSPAN15, TSPAN33, TSPAN7, TSPAN8, TTC32, TTLL7, TTYH3, TUBB3, TWIST2, TYMS, TYROBP, UAP1, UAP1L1, UBE2C, UCP2, UNC13D, UNC5B, UNC93B1, USP53, UST, UTS2, VAMP8, VASN, VAV1, VAV3, VCAM1, VENTX, VGLL3, VIPR2, VIT, VMO1, VNN1, VNN2, VPS18, VSTM1, WASF3, WDR81, WNT11, YAP1, ZBTB16, ZDHHC11, ZEB1, ZFYVE26, ZGLP1, ZMYND15, ZNF385A, ZNF469, ZNF683, ZNRF3

Column: 12920_2023_1531_MOESM3_ESM.xls-Sheet1-Supplementary_Table_S3_155_robust_differentially_expressed_genes_identified_by_RRA_method_and_their_calculated_values
Caption: total of 155 robust DEGs, including 76 up-regulated and 79 down-regulated genes (Additional file **3**)  Additional file 3. Supplementary Table S2: Differentially expressed genes and their calculated values in the GSE43292, GSE97210, and GSE100927 datasets
Genes (145): ACADL, ACP5, ACTC1, ACTG2, ADCY7, ADGRG2, ADRA2C, AKAP12, ANGPTL1, ANPEP, APOC1, APOE, ASPHD1, ATP6V0D2, BLNK, C11orf96, C2CD2L, C3orf70, CASQ2, CATSPERB, CCL4, CCL8, CCN3, CCR1, CD163, CD163L1, CD36, CD52, CD84, CHI3L1, CHIT1, CHRDL1, CITED4, CNN1, CNTN1, CNTN4, CR1, CSK, CTSB, CXCL10, CYRIB, CYTH4, DCSTAMP, DIO3, DPP4, EFHD2, FABP4, FABP5, FCER1G, FCGR2B, FERMT2, FHL5, FIBIN, FOXC1, FOXS1, FZD7, GRIA2, HAVCR2, HCST, HLA-DRB1, HMOX1, HS3ST1, HSPB8, HTRA3, IBSP, IGFBP6, IGFBPL1, IL11RA, IL1RN, IL31RA, ITGAM, KCNA5, KMO, KYNU, LMCD1, LSP1, MAPK13, METTL24, MMP12, MMP7, MMP9, MRAP2, MREG, MS4A4A, MYOCD, MYOM1, NAP1L5, NCKAP1L, NEXN, NLRC4, NPAS2, NPL, NPR1, NPY1R, PACSIN3, PARM1, PARP12, PCDH11X, PDLIM1, PDZRN3, PGD, PHGDH, PHYHIP, PI16, PILRA, PLCB4, PLEK, PLEK2, PLN, PLP1, PPP1R14A, PRUNE2, PTPN6, PTPRJ, PYCARD, RAB7B, RBPMS, RGS5, RHOB, RYR2, S100A9, SCRG1, SEL1L3, SEMA3D, SFRP1, SLC1A7, SLC22A3, SLC2A12, SMTN, SPP1, SYNC, TASL, TC2N, TCEAL2, TFEC, TLCD4, TM4SF19, TNNT3, TREM1, TTLL7, TYROBP, VAV3, WNT11, YAP1, ZGLP1
